Paper: PMC3227665
Gene lists read by software from the paper's tables and supplementary files (Rummagene). Names were converted to human gene symbols, whatever the organism studied; row order is not kept.

Column: pone.0028376.pdf-1-Unnamed_0
Genes (5): BDNF, GAD2, IGF1, IL6, NR3C2
